Paper: PMC2883231
Gene lists read by software from the paper's tables and supplementary files (Rummagene). Names were converted to human gene symbols, whatever the organism studied; row order is not kept.

Column: IJPhS-72-79.nxml--Formulations; IJPhS-72-79.nxml--Formulation_Code
Caption: rate is dependent on the concentration of the dissolving species[21]. It is evident from **Table 4**  KINETIC VALUES OBTAINED FROM ZERO-ORDER AND FIRST-ORDER PLOTS OF FORMULATIONS, F1 TO F10F1F2F3F4F5F6F7F8F9F10
Genes (8): ATP5PF, F10, F2, F3, F5, F7, F8, F9
